Paper: PMC11588085
Gene lists read by software from the paper's tables and supplementary files (Rummagene). Names were converted to human gene symbols, whatever the organism studied; row order is not kept.

Column: pnas.2418096121.sapp.pdf-1-Gene
Genes (14): AR, ARHGEF6, ARMCX3, CAPN6, L1CAM, LANCL3, REPS2, RPS6KA6, SAT1, TIMP1, TMEM47, TSC22D3, ZC3H12B, ZDHHC9

Column: pnas.2418096121.sapp.pdf-2-Genes
Genes (15): AR, CAPN6, CLCN4, CSAG3, DUSP9, L1CAM, LANCL3, NHSL2, RENBP, SAT1, STS, TENM1, TMEM47, ZDHHC9, ZNF711
